Paper: PMC6162378
Gene lists read by software from the paper's tables and supplementary files (Rummagene). Names were converted to human gene symbols, whatever the organism studied; row order is not kept.

Column: ncrna-04-00019.nxml--Targeted_mRNA
Caption: a developmental reservoir of miR-675 that suppresses the expression of many tumor suppressors [125,132] (**Table 3**)  Targets of miR-675FADDPTENVitamin D receptorREPS2RUNX1TWIST1RetinoblastomaCALN1c-CblCbl-bTGFBICadherin 13
Genes (8): TWIST1 FADD RUNX1 TGFBI CBLB CALN1 REPS2 PTEN
